Paper: PMC6318759
Source: Rummagene, which extracts columns of genes from supplementary tables. Genes are given as human symbols even where the study used another organism, and not in the table's order.

Column: cancers-10-00500.nxml--Gene
Caption: in variant frequency (>30% difference) (n = 3 germline and n = 4 somatic) (**Table A2**)  Variants called at only the mtDNA levelControl-RegionMT-RNR1MT-RNR2MT-ND1MT-TIMT-TQMT-TMMT-ND2Non-CodingMT-TNMT-CO1MT-CO2MT-ATP8MT-ATP8/6MT-ATP6MT-CO3MT-ND3MT-TRMT-ND4LMT-ND4MT-THMT-ND5MT-ND6MT-CYBMT-TP
Genes (13): MT-CO2, MT-CO3, MT-ND1, MT-CO1, MT-ND2, MT-ATP8, MT-ND6, MT-ND4L, MT-ND4, MT-ATP6, MT-ND5, MT-CYB, MT-ND3
